Gene lists read by software from the paper's tables and supplementary files (Rummagene). Names were converted to human gene symbols, whatever the organism studied; row order is not kept.

Genes (773): A2M, ABCA1, ABL2, ACADVL, ACP5, ACTB, ACTG1, ACTN1, ACTR3, ADAM28, ADAMDEC1, ADAP2, ADIPOR1, AHR, AIF1, AKAP13, AKR1A1, AKR1B1, ALDH2, ALOX5AP, ANXA11, ANXA5, AP1B1, AP1S2, AP2S1, APLP2, APOC1, APOE, APRT, ARF5, ARF6, ARL4A, ARL4C, ARL6IP1, ARL8B, ARPC1B, ARPC2, ASAH1, ATG3, ATOX1, ATP13A3, ATP1A1, ATP1B1, ATP1B3, ATP5F1E, ATP5ME, ATP5MJ, ATP5PB, ATP6V0E1, ATP6V1B2, ATP6V1F, AXL, B2M, B4GALT1, BASP1, BAZ1A, BCL2A1, BHLHE40, BID, BIRC3, BLVRB, BNIP3L, BRK1, BST2, BTF3, BTF3L4, BTG1, BTG2, C11orf58, C1QA, C1QB, C1QBP, C1QC, C1orf162, C1orf54, C3AR1, C5AR1, CACYBP, CALM2, CALM3, CANX, CARD16, CASP1, CASP4, CAST, CCDC107, CCDC12, CCL20, CCL3, CCL3L3, CCL4, CCNH, CCNL1, CCRL2, CCT2, CCT8, CD14, CD163, CD1C, CD1E, CD209, CD37, CD4, CD40, CD44, CD48, CD52, CD55, CD59, CD63, CD68, CD74, CD81, CD86, CD9, CDC37, CDC42SE1, CDC42SE2, CDK2AP2, CDKN1A, CEBPB, CFD, CFL1, CFLAR, CFP, CHCHD2, CHD2, CHMP1B, CIB1, CKLF, CLEC10A, CLNS1A, CLTB, CLTC, CMIP, CNN2, COMMD6, COPS9, CORO1A, CORO1B, COTL1, COX16, COX6B1, COX7A2, COXFA4L3, CREG1, CREM, CSF1R, CSF2RA, CST3, CST7, CSTA, CSTB, CTNNB1, CTSA, CTSB, CTSC, CTSD, CTSL, CTSS, CTSZ, CXCL1, CXCL16, CXCL2, CXCL3, CXCL8, CXCR4, CYB5R3, CYBA, CYBB, CYCS, CYRIA, CYRIB, CYSTM1, CYTH1, CYTIP, DAB2, DAPK1, DAPP1, DBNL, DDIT3, DDIT4, DDX21, DDX24, DDX3X, DNAJB1, DNAJB6, DNASE1L3, DNPH1, DPP7, DSTN, DUSP1, DUSP4, DUSP6, DUT, DYNLRB1, EEF1A1, EEF1B2, EEF1D, EEF2, EGR1, EID1, EIF3E, EIF3F, EIF3G, EIF3H, EIF3I, EIF3L, EIF3M, EIF4A3, EIF4H, EIF5A, EIF6, ELOB, EMP3, ENO1, ENSA, ENTPD1, EREG, ESD, ETF1, ETS2, ETV3, EWSR1, EZR, FABP1, FAM107B, FAM120A, FAU, FCER1A, FCER1G, FCGR2A, FCGR3A, FCGRT, FCN1, FEZ2, FGL2, FGR, FIBP, FLNA, FNBP1, FNIP2, FOLR2, FOS, FOSL2, FOXO3, FPR1, FPR3, FRMD4B, FTH1, FTL, FUCA1, FXYD5, G0S2, GABARAP, GABARAPL1, GABARAPL2, GADD45A, GAPDH, GAST, GDI2, GKN1, GLIPR2, GLRX, GLUL, GM2A, GNA13, GNS, GPBP1, GPCPD1, GPNMB, GPR137B, GPR183, GPR34, GPR65, GPX1, GPX4, GRB2, GRINA, GRN, GSN, GSTP1, H2AJ, H3-3A, HAVCR2, HBEGF, HCK, HCST, HES1, HEXA, HEXB, HINT1, HLA-B, HLA-DMA, HLA-DMB, HLA-DOA, HLA-DPA1, HLA-DPB1, HLA-DQA1, HLA-DQA2, HLA-DQB1, HLA-DRA, HLA-DRB1, HLA-DRB5, HLA-E, HMGA1, HMGN1, HMOX1, HNMT, HNRNPA0, HNRNPA1, HNRNPA2B1, HNRNPD, HNRNPF, HNRNPK, HSP90AA1, HSPA1A, HSPA1B, HSPA6, HSPB1, HSPH1, ICAM1, ID2, IDH3G, IDI1, IER3, IFI27, IFITM2, IFNGR2, IGF1, IGFLR1, IK, IL10RA, IL16, IL1B, IL1RN, IL2RG, IL4I1, ILF2, INSIG1, IRF1, IRF8, ISG15, ISG20, ITGB1, ITGB7, ITM2B, ITM2C, JAML, JCHAIN, JTB, JUN, JUNB, JUND, KCTD12, KDELR1, KDM6B, KLF6, KRT8, KRTCAP2, LAIR1, LAMP1, LAMP2, LAPTM5, LCP1, LDHA, LDHB, LDLR, LGALS2, LGALS3, LGALS3BP, LGMN, LILRB4, LIMD2, LIMS1, LIPA, LIPF, LITAF, LMAN2, LMNA, LPAR6, LPCAT1, LSM6, LSP1, LST1, LTA4H, LTAP1, LTB, LY96, LYZ, MACROH2A1, MAF, MAFB, MAFF, MAP2K3, MAP3K13, MAP3K8, MAPK6, MARCKS, MARCKSL1, MED28, METRNL, MFSD1, MGAT1, MGST2, MIF, MMP14, MMP19, MMP9, MNDA, MORF4L2, MPC2, MPEG1, MS4A4A, MS4A6A, MS4A7, MT-ATP6, MT-CO3, MT-ND1, MT-ND2, MT-ND3, MT-ND4, MT-ND5, MT2A, MUC5AC, MXD1, MYADM, MYL12A, MYO1F, MYO9B, MZT2A, NACA, NAMPT, NAP1L1, NBEAL1, NCF4, NCOA4, NDRG2, NDUFA10, NDUFA3, NDUFB1, NDUFB11, NDUFB7, NECTIN2, NFE2L2, NFKB1, NFKBIA, NFKBID, NFKBIE, NHP2, NINJ1, NOP10, NOP53, NPC2, NPM1, NR4A1, NR4A2, NR4A3, NRP2, NXT1, OLR1, OST4, P4HB, PA2G4, PABPC1, PABPC4, PAFAH1B2, PAK1, PARK7, PCBD1, PCBP1, PDE4B, PDE4DIP, PDIA4, PELI1, PFDN2, PFDN5, PFKFB3, PFN1, PHACTR1, PHGR1, PHLDA1, PHLDA2, PIM3, PKIB, PLA2G7, PLAC8, PLAU, PLAUR, PLD3, PLD4, PLEKHB2, PLIN2, PLTP, PMAIP1, PMP22, PNPLA8, PNRC1, POLR1F, PPA1, PPIA, PPP1CB, PPP1CC, PRDM1, PRDX1, PRELID1, PRMT1, PRMT9, PRNP, PSAP, PSMA4, PSMB8, PSMB9, PSMD8, PSME1, PSME2, PTGS2, PTMA, PTPN1, PTPN12, PTRHD1, PYCARD, PYURF, RAB11FIP1, RAB20, RAB31, RAB9A, RAC2, RACK1, RALA, RAN, RANBP1, RANBP2, RAPGEF1, RASGEF1B, RASGRP3, RASSF4, RASSF5, RB1, RBM3, RBM39, RBM47, RBM8A, REL, RETN, RGCC, RGS1, RGS2, RHEB, RHOB, RHOC, RHOF, RNASE1, RNASE6, RNASET2, RNF130, ROCK1, RPL10, RPL10A, RPL11, RPL13, RPL13A, RPL14, RPL15, RPL18, RPL18A, RPL19, RPL21, RPL22, RPL23, RPL23A, RPL24, RPL26, RPL27, RPL27A, RPL28, RPL29, RPL3, RPL30, RPL31, RPL32, RPL34, RPL35, RPL35A, RPL36, RPL37, RPL37A, RPL39, RPL4, RPL41, RPL5, RPL6, RPL7, RPL7A, RPL8, RPL9, RPLP0, RPLP2, RPS10, RPS11, RPS12, RPS13, RPS14, RPS15, RPS15A, RPS16, RPS18, RPS19, RPS2, RPS21, RPS23, RPS24, RPS25, RPS27, RPS27A, RPS29, RPS3, RPS3A, RPS4X, RPS5, RPS6, RPS7, RPS8, RPSA, RPSA2, RUNX3, S100A10, S100A12, S100A4, S100A6, S100A8, S100A9, SAMHD1, SAMSN1, SAT1, SCARB2, SCPEP1, SDCBP, SDS, SDSL, SEC62, SELENOK, SELENOP, SELENOS, SERBP1, SERINC1, SERPINA1, SERPINB1, SERPINF1, SERTAD1, SGPL1, SH2B3, SH3BGRL3, SIVA1, SLC25A5, SLC31A2, SLC40A1, SLC43A2, SLCO2B1, SMAP2, SMCO4, SMIM30, SMS, SNAP23, SNRPB, SNRPD1, SNRPD2, SNRPD3, SNRPE, SNRPF, SNX3, SNX6, SNX9, SOCS3, SOD2, SPAG9, SPI1, SPINT2, SQOR, SQSTM1, SRGN, SRP9, SRSF2, SRSF3, SRSF7, SSR4, STAB1, STK17B, STK4, STX11, STXBP2, SUB1, SUPT4H1, SYAP1, TACC1, TANK, TBCB, TFF1, TFF2, TFRC, TGFBI, TGIF1, TGOLN2, THAP2, THBS1, TIMM10, TIMP1, TIMP2, TLN1, TMA7, TMBIM6, TMED9, TMEM123, TMEM14C, TMEM170A, TMEM176A, TMEM176B, TMSB10, TMSB4X, TNFAIP2, TNFAIP3, TNFAIP8, TNFRSF1B, TNIP1, TPM3, TPP1, TREM1, TREM2, TSC22D1, TSPO, TTYH3, TUBA1A, TUBA1C, TUBB, TXN, TXNIP, TYMP, TYROBP, UBA52, UBB, UBE2L3, UBE2N, UFC1, UPF2, UPP1, UQCR10, UQCRC2, UQCRQ, VAMP8, VASP, VBP1, VCAN, VDAC2, VEGFA, VIM, VMO1, VPS29, VSIG4, WDR45B, WTAP, XRCC6, YBX3, YPEL5, YTHDF2, YWHAQ, YWHAZ, ZC3H12A, ZEB2, ZFP36, ZFP36L1, ZFP36L2, ZNF706, ZYX
Column: 41598_2024_74695_MOESM2_ESM.xlsx-Sheet1-sc-macrophage_gene

Genes (352): ABI3, ACP5, ADAP2, AIF1, AIM2, ALOX5, ALOX5AP, AOAH, AP1S2, APBB1IP, APOE, ARHGAP15, ARHGAP22, ARHGAP25, ARHGAP30, ARHGAP31, ARHGAP9, ARHGDIB, ARID5A, ARL11, ASB2, BATF3, BCAS4, BCL2A1, BCL6, BEAN1, BEST1, BHLHE22, BIN2, BLK, BTK, BTN2A2, C1R, C1S, C1orf162, C1orf54, C3, C4B, CAMP, CBFA2T3, CCL17, CCL19, CCL3, CCL3L3, CCL4, CCR1, CCR7, CD14, CD180, CD19, CD1D, CD28, CD300A, CD300C, CD300LF, CD33, CD3D, CD48, CD52, CD53, CD69, CD79B, CD80, CD83, CD84, CDH11, CEACAM21, CEACAM4, CEP19, CFP, CHI3L2, CHN1, CLEC2B, CLEC4A, CLEC4D, CLEC4E, CLIC2, CMKLR1, CMTM3, CNR1, COL8A1, COPZ1, CORO1A, CR1, CSF2RA, CSF2RB, CSF3R, CST7, CSTPP1, CTSK, CXCL13, CXCR4, CXCR5, CYB561A3, CYBB, CYRIA, DOK2, DOK3, DPEP2, DSE, DTX1, DYSF, EBF1, EBI3, EGR2, EHD3, ELK3, ELMO3, ENTPD1, EOMES, ETS1, EVA1B, EVI2A, EVI2B, FAM78A, FCGR2A, FCGR3A, FCMR, FCN1, FCN3, FCRL3, FGD3, FGR, FLI1, FMNL1, FPR1, FPR3, FYB1, G0S2, GAPT, GAS7, GATA3, GBP5, GGT5, GIMAP1, GIMAP4, GIMAP5, GIMAP7, GIMAP8, GMFG, GNGT2, GP1BA, GPNMB, GPR18, GPR65, GZMK, HAVCR2, HCK, HCLS1, HCST, HK3, HVCN1, ICAM1, IDO1, IFFO1, IGDCC4, IGFLR1, IGSF6, IKBIP, IKZF1, IKZF3, IL18BP, IL21R, IL2RA, IL3RA, ISLR, ITGA4, ITGAL, ITGAM, ITGAX, ITGB2, ITGB3, JAK3, JAML, KIAA1755, KLHDC7B, KLHL6, LAG3, LAIR1, LAPTM5, LAT, LAT2, LCK, LCP1, LCP2, LILRB1, LILRB2, LILRB3, LIMD2, LMO2, LPXN, LRRC25, LRRC8C, LRRK2, LSAMP, LSP1, LST1, LTB, LY86, LY96, LYL1, MAFB, MAP4K1, MARCHF1, MFNG, MILR1, MMP19, MMP25, MMP9, MNDA, MPEG1, MS4A1, MS4A14, MS4A7, MSC, MSN, MYO1F, MYO5A, NCF1, NCF2, NCF4, NCKAP1L, NCR3, NEFH, NFE2, NGFR, NIN, NLRP3, NNMT, OLR1, OSM, P2RX5, P2RY13, P2RY6, P2RY8, PAPLN, PARVG, PCED1B, PDCD1, PDGFRB, PECAM1, PHACTR1, PIK3CD, PIK3CG, PITHD1, PKIA, PLEK, PLEKHO1, PLEKHO2, PLXDC2, PLXNC1, POU2F2, PPIP5K1, PPP1R18, PREX1, PRKCB, PRKCH, PSTPIP1, PTGDS, PTGS2, PTPN22, PTPRC, PTPRCAP, PVRIG, RAC2, RASAL3, RASSF2, RBP5, RCSD1, RFTN1, RGL1, RGL4, RGS18, RHOH, RIPOR2, RNASE2, RNASE6, RUNX3, S100A8, S100A9, S1PR4, SAMSN1, SASH3, SCIMP, SELPLG, SEPTIN6, SERPINB9, SERPINF1, SH2B3, SH2D1A, SH2D3C, SIGLEC10, SIGLEC5, SIGLEC7, SIRPG, SLA, SLAMF6, SLAMF8, SLC2A14, SLC37A2, SLFN5, SNCA, SNN, SNX10, SOD2, SORCS2, SP140, SPI1, SREBF2, SRGN, ST3GAL2, ST8SIA4, STAMBP, STAP1, TAGAP, TASL, TBC1D10C, TCF4, TCL1A, TFEC, TGFB1, THEMIS2, TIGIT, TIMD4, TIPE2, TLR7, TLR8, TLR9, TMEM156, TMEM71, TNF, TNFAIP6, TNFRSF4, TNFSF13B, TNIP3, TOX2, TRAF1, TRAF3IP3, TRAT1, TREML2, TUBB6, TYROBP, VASH1, VAV1, VCAM1, VPS26B, WDFY4, WIPF1, ZBED2, ZBTB32, ZNF469, ZNF831
Column: 41598_2024_74695_MOESM2_ESM.xlsx-Sheet1-hub_gene; 41598_2024_74695_MOESM3_ESM.xlsx-Sheet1-x

Genes (69): ACP5, ADAP2, AIF1, ALOX5AP, AP1S2, APOE, BCL2A1, C1orf162, C1orf54, CCL3, CCL3L3, CCL4, CD14, CD48, CD52, CFP, CORO1A, CSF2RA, CST7, CXCR4, CYBB, CYRIA, ENTPD1, FCGR2A, FCGR3A, FCN1, FGR, FPR1, FPR3, G0S2, GPNMB, GPR65, HAVCR2, HCK, HCST, ICAM1, IGFLR1, JAML, LAIR1, LAPTM5, LCP1, LIMD2, LSP1, LST1, LTB, LY96, MAFB, MMP19, MMP9, MNDA, MPEG1, MS4A7, MYO1F, NCF4, OLR1, PHACTR1, PTGS2, RAC2, RNASE6, RUNX3, S100A8, S100A9, SAMSN1, SERPINF1, SH2B3, SOD2, SPI1, SRGN, TYROBP
Column: 41598_2024_74695_MOESM3_ESM.xlsx-Sheet2-overlap_gene; 41598_2024_74695_MOESM3_ESM.xlsx-Sheet3-gene

Paper: PMC11464527
